Paper: PMC8586222
Source: Rummagene, which extracts columns of genes from supplementary tables. Genes are given as human symbols even where the study used another organism, and not in the table's order.

Column: 41467_2021_26880_MOESM4_ESM.xlsx-Table_S4-Table_S4
Caption: top 50 PCs were used to build a k-nearest-neighbours cell–cell graph with k = **1**  Supplementary Data 1
Genes (1424): SEC24D, SLC25A5, TMEM117, ADAMTS2, NDUFAB1, SLC16A10, FHOD3, UCHL1, RHOBTB3, OLFM2, PARD6A, MCRIP1, RGS6, KCNN1, SIPA1L2, RELL1, ITPKA, NEFM, QRFPR, LACTB2, STK10, SNX9, GPC5, NRG3, RIPOR2, CIMAP3, GNB4, SLC43A2, PPP1R14A, ABTB2, SYT13, SYT5, TAB1, PIK3CD, MT-CO3, TAF13, TRAIP, RAB33B, TDRD5, F2R, CCDC134, RBL1, SYNPO2, SASH1, JPH1, FBN1, MYH14, PSMC5, VEGFB, NCALD, DDX60, MRPL54, DNER, OSBPL5, NDUFB6, NUDT19, SNCA, SEC11C, MGST3, STAT1, TJP2, EDIL3, HEG1, IFIT1, HDAC9, CHD7, GOLIM4, APPL2, TMTC4, CREB5, ACYP1, TMEM44, INPP4B, GAB2, LRRTM4, ABHD12B, LDB3, FRYL, ZC3HAV1, PTPN22, IDH3A, CCL5, ABHD3, CACNA1E, DSCAML1, PIP5K1B, NHSL1, RB1, DAAM1, VAMP1, CRYM, ANXA5, HIPK2, MYT1, HSPA12A, VAV2, TLE5, AIFM3, COLEC12, UBASH3B, ZIC4, PRR13, GPR137, CTXN1, IRGM, ADCY8, SYT17, DESI1, EPS15, SPATA6, PDLIM5, SLC35G2, TSPAN2, GBE1, ATP11C, RAP1GAP2, PLEKHA7, CHCHD7, GK, KLF6, DRD1, HCN4, EPB41L4B, IGF1, SH3RF2, SLC24A4, FAM131C, CCDC141, TBC1D7, SCN1A, ADAMTS10, KCNB2, GPR6, SERPINF1, NEMP2, ZMAT5, NACC2, NR2F1, CORO6, PMP22, MPV17, ARID5B, SPATA7, RASSF3, IRAK4, PLCH1, LZTS3, DGKA, ZYX, PPARD, GPR83, KLHL5, PTK2B, FOXG1, MSRB3, PROX1, CYYR1, GYS1, KCNC3, HIVEP1, ZDHHC23, CDC25B, HTR7, KCNQ5, SHROOM4, RFXANK, ANO4, CNTNAP4, GREB1, INTS3, COXFA4, ETNK2, CNTN6, ATP5F1C, ADAMTS19, ADARB2, SEMA4G, BOK, LHX9, TEX14, SLC45A4, FARP1, CFTR, SCOC, USP18, BCAT1, MCC, CDH12, MEGF9, KLHL2, SLC2A6, TRPC3, VEGFC, ASAP1, TESK2, UBLCP1, INA, PAQR8, SFI1, ACYP2, BEND6, ADAMTS12, ICAM5, MICAL2, FNBP1L, ATP1B3, ARHGAP23, ACSL6, SELENON, GBP7, CNTRL, SACS, TNIP1, TIAM2, KCNH4, FOXN3, DISP2, IGSF9B, PMCH, UBAP1L, NOX1, NLRC5, APOOL, PDE1C, ADAM12, ATP8A2, SOBP, TSTD3P, IFI44, LGI3, MT-ATP6, IGLON5, VANGL1, SV2C, BAK1, TMEM132C, PDE8B, SLC5A6, SYT16, KIAA1217, MAG, C1QB, PITPNA, SEMA6A, CCDC136, STMN2, DBNDD1, UNC5C, PPM1H, EPS8L2, DDX3Y, KCNK10, MICOS10, NUDT12, PPP1R14C, SFXN5, KIFC2, KLC2, KRCC1, SLC24A3, RPRML, CLIC6, RNF220, NEFH, SEL1L3, CCND2, CLEC2L, RNF182, TSPAN33, CEND1, VWA5B2, EFHD1, NEDD8, FGFBP3, G6PC3, TCP11L1, ZFAND1, AKAP12, SEMA7A, HS6ST1, NTN1, CDK18, ATP5MC3, SMAD3, MYO3A, MAPK11, REEP2, GRIA1, CHRM1, MEIS2, LRRTM1, PGAP6, RASD1, PHYH, GABRA2, CAT, MYO19, ITGA3, CTIF, BRI3BP, RARA, KCNV1, MAPK4, CD180, TNS1, PLP1, ARHGAP10, TLCD4, COPRS, FOXP1, KANK4, ENDOD1, ITGB8, FGF13, CDK17, EPB41L3, CACHD1, RNF213, CLSTN3, PIK3C2G, CROT, LINGO3, BAIAP3, GPATCH2, MITF, STK26, EFR3B, MTFR1, SCO2, EFNB2, ASB13, GNG3, KCNJ6, SRXN1, SS18L2, NAP1L5, KCNMB2, ABCA2, NOTUM, MRPL18, EBF1, GUSB, YPEL4, THY1, NDUFB8, IFI35, LDLRAD3, TMC7, EIF2AK2, DPYSL3, MT3, SCN1B, CAMK2N2, SPAG5, GLS2, NECAB1, PHACTR2, SPARCL1, PCCB, ELOVL7, IRS1, SYT10, SLC4A9, FAIM2, PSEN2, CDK2AP1, LMX1B, AGPAT5, LRRC10B, IQSEC3, OPRM1, PID1, SYP, FLVCR1, SCLY, HRK, LRRFIP2, TGFA, AMOTL1, NR2F6, TSPAN14, CXXC5, PARP16, TMEM145, MARCHF11, FAM13A, PIAS3, MPPED2, SYNGR1, LRRC57, SLC17A7, EPS8, SH3D19, PPM1E, SNX8, PIP5KL1, COQ7, TMEM158, GRIK1, SLC16A1, NECAB3, KCNC1, FNBP1, CHPT1, LUZP1, GRIN3A, ASAH2, ISCU, BMP2K, CCDC88C, SLC35F5, SHC1, ENHO, HS3ST5, FAM234A, KCNJ4, AKAP5, SEMA3A, VPS26C, LURAP1L, CDH23, SPOCK2, RTBDN, GABRA1, LDHB, SQLE, ERO1B, SLCO2A1, SLC8A3, BST2, LNX1, UQCRH, LARP1B, RAB31, KCNAB1, COX6C, LHFPL6, ST6GAL1, PENK, TNFRSF11A, ADRA1B, TNNT1, MRM1, BCKDHB, DUSP1, MSRB1, MYRIP, KIF26B, PDSS2, ANKRD33B, FAM111A, KANK1, ADGRA3, COX6A1, P3H2, CDH20, KCNIP1, CHGA, TUBB2A, SERAC1, FAM163A, CDK14, TGFBR2, GNG7, DBI, BICC1, DUSP15, NGEF, ESRRB, DLC1, PLCH2, GAL3ST1, CACNG3, ST8SIA1, SLC61A1, COL26A1, ZMAT4, SLC35D4, ECHDC1, HAGHL, PNKD, PARP9, POU3F1, SHISA4, SHISA5, SOX8, HSF4, ITGAE, TMEM108, TMEM50B, SALL2, ATP5PF, LEF1, MYL12B, TMEM129, ESYT1, ATP5F1B, TSPAN17, SIPA1L1, SHISA6, GAS2, NTNG2, REEP3, MEI4, TDP2, SCN3B, MGAT5, BCAN, DIP2A, NPAS3, NTNG1, BTBD3, IGDCC4, TSPAN9, GEMIN7, ASAP2, GPM6B, NECTIN1, GOT1, JDP2, BCL11B, RGS16, VWC2, RASA4, DGKQ, CHSY3, CAST, ATP23, GFRA1, TRPM2, SPP1, RELT, NMRK1, TMEM163, HINT1, EPHB2, ST3GAL6, PPM1L, HES1, MAP3K1, UNC119, S100B, KCNK9, NBEAL1, RAMP3, SHC4, MCF2, MYO16, CYP4X1, MTUS1, ALPK1, SH3BGRL2, GARIN5A, CHST8, FGD5, ACOX3, DENND2B, FBXO44, WFS1, FGF9, PDE1A, MARCHF2, ARHGEF37, NEK1, SLC4A4, GSTO1, SYT9, C1QL3, ANK1, CNTN2, TTLL5, NOX4, CAPN5, PTCHD4, CACNA1G, PRKRA, SRRM4, PLPPR1, FGD6, CAPRIN2, IFIT3, FNDC5, PTAR1, RAB37, ALDH9A1, APBA1, NRN1, UQCR10, OSBPL6, YPEL3, SAMD5, OLFM1, SLC4A8, ZNF423, EPB41L5, CRYAB, RTN4RL1, SMYD2, SYT2, MAP4K2, MEIS1, ANKRD9, PTGDS, NT5DC3, SLC25A38, NETO1, RCOR3, LIPA, TPK1, RPH3A, JUN, RPS6KA1, COPS9, MCTP1, MT-CO2, MSANTD2, KIF5A, PAQR4, HSPA4L, GRK5, ASB11, SEPTIN6, IL1RAP, METRNL, NET1, DEPTOR, ME1, RBMS2, PDE1B, LBH, WHRN, DUSP16, ATOH7, RDX, NDUFA11, REC8, FABP5, CDR2L, MAFG, SHC3, DNAJB2, RNF152, SELENOM, IGF1R, ARHGAP22, FLNB, PPP3CC, ARHGEF40, CECR2, CPEB1, GM2A, IGSF3, ABLIM1, NECTIN3, LYPD6B, KLHL32, CNKSR2, FMN1, GABBR2, MEGF11, PDK2, PLEKHH1, OGFRL1, SMAD9, SEZ6L, STK39, GPR162, PMVK, ADCY10, CAMK2D, WDR82, LRFN1, CUTA, HS3ST1, FITM2, ARHGAP27, NXPH1, SYT6, EFNB3, PRKAG2, CHRM2, FAT4, PAK1, TANGO2, PLCB1, NNAT, TRIM66, GRIP2, ERICH6, CACNA2D3, DDT, GFRA2, MAST1, NRGN, ARHGDIG, TIGAR, TOX3, HAPLN4, GDA, HYKK, PDE4D, IQGAP2, TRIM7, CRHR1, PDHA1, CTDSPL, ZFHX4, RIGI, SLC17A6, ASPNAT, ASPSCR1, PSMB8, TAPBP, TFG, B3GAT3, ARHGEF6, ELAVL2, ENTPD5, ABCC8, NAV1, RUSC2, TMEM160, NDNF, SOCS6, TRIM67, PRKCD, OXR1, MTMR11, TFEB, NT5M, PRUNE2, PDCD7, NAALADL2, COX7B, GRIN2C, CRYBG3, LAS1L, NDUFB9, WDR76, ATP11B, RAPH1, LMX1A, FGF1, HTR2A, GATAD2A, CEMIP, PNOC, IGFBP5, LRRK2, RTP4, RALB, COL6A1, NFIA, GRSF1, VAV3, SIAH3, DDN, EPHA10, ADPGK, CYP20A1, DEXI, CLGN, CAPN2, PTPRK, PITPNC1, SMPD3, SLC27A4, CSRP1, RAB6A, CYCS, MAMLD1, MXRA7, LRMDA, PLEKHG1, GLRA1, PALLD, ABCA5, RIN2, PHF21B, SPTSSB, HSDL2, SCN9A, IRAG1, ZFHX3, LAMTOR5, SLC25A13, SEPTIN4, FBXO2, DYSF, JRKL, SPRY2, HMGN3, SLC6A7, FKBP7, TRMT2B, NCBP3, TUBB4B, MAP3K20, NXPE3, ST3GAL4, TIMP2, CPNE5, GLI3, HERC6, B2M, SLITRK6, SPSB4, ZWILCH, FAR2, ADCY1, PRDM5, KCNK4, SYNJ2, MTSS1, AFAP1, FAM199X, NR2F2, DLG1, COLGALT2, NAB1, ZDHHC22, PHKA1, CD83, CALB2, HDX, CHCHD10, AGBL4, SNCB, ARHGAP42, SYT7, ST3GAL3, PPARA, ALDH6A1, ITGA6, RXRG, CFAP299, MMD2, KLHL29, ESRRG, HMGCS1, WWOX, ZFPM2, MFN1, ISG15, OSBPL8, FBXO9, DIPK1B, TTC28, KCNIP2, LIFR, GPRIN3, SLC25A39, MT-ND4, FRMD4A, TUFT1, ZIC2, TMEM147, MT-ND2, CAMTA1, MAPKAPK2, ARPP19, SEMA6C, G0S2, RSRC1, LBR, NAPEPLD, STRIP1, ETFRF1, BFAR, FUCA2, SGPP2, ADCY5, PTPN4, CDS1, KCNK12, CCK, NDRG2, CPNE9, ADAM11, GCNT2, KCTD9, PTPRZ1, TSHZ2, KCNJ3, PARP12, ATP5MG, DMAC2, DDAH1, ENPP2, PRKD1, SHD, TRNP1, ADAMTS3, PRDX4, CILK1, FLT3, SELENOK, MTURN, FLYWCH2, CREB3L2, IGSF11, SAMD9L, AKAIN1, EFR3A, ANO5, FANCC, ZIC1, WNK2, GLRX, PLEKHD1, FLOT1, SCYL2, ZBTB7C, LDHD, COX5A, GNG2, DGKB, NHERF2, BCL7C, ADARB1, LAPTM4B, STEAP2, CCDC187, DCLK3, SRGAP1, IFITM3, MATN2, NRBP2, ANO3, DEPDC5, ANO2, MTFP1, PTPN21, ECHDC2, TPMT, NDUFA12, RIMKLA, NTM, CNKSR3, ATRNL1, ANKRD24, LIG1, LINGO1, PLEKHB2, COX7B2, TCF7L2, MANBA, SH2D4B, ST8SIA5, PKP2, MT-CO1, NPAS1, CHRNA4, LHX1, RTTN, AKAP13, HMGB1, FHDC1, PPIB, CKAP4, RGS9, JCAD, EIF2AK3, ACER3, IRF9, MIPOL1, ACTN2, DSCAM, SLC35F3, SHANK1, RASAL1, OSBPL1A, VSNL1, CAMKV, DOK7, GSS, XYLT2, C1QA, BCL2L15, NDUFA3, RPL38, NRBP1, KCNH2, GALNT9, INPP5A, STARD9, TSHZ3, B3GLCT, SPATA13, TANC1, WIPF3, RGS3, FOXO1, CERK, SULT4A1, PATJ, CDK6, LRCH1, PGP, TMEM53, PAXX, SDSL, SLBP, NEK3, RET, PGM2, CMAS, APBA3, KNDC1, KAZALD1, TSPAN12, SLC9D1, FGF22, SNAP91, ZBTB4, RAB11FIP5, FEZ2, HTRA1, TTC21B, SCUBE2, ABCA7, NRIP3, KCNN2, ALCAM, MYO1C, CHRNB2, AMZ1, YIF1B, TAFA1, ACSS2, HPCA, ATG4A, ANKRD29, DERA, SLC18A2, SOX5, PLCB4, BSG, SHISAL1, PUS1, COX7A2, GPR153, TOX2, NTN4, TRPM4, WSCD2, CRIP2, MRPL12, IFITM10, NKAIN1, RAVER2, CPLX1, ANKRD55, LGR4, EMB, PARVB, B4GALT5, EML3, KCNAB3, TUNAR, NFIC, KCNA1, PEPD, CUX2, PGAP4, GRK3, ESRRA, PPARG, PAG1, LGMN, LMO3, PDZD2, AARS2, LANCL3, IDH2, HIGD1A, SLC8A1, GAS7, MCTP2, GSTA4, INPP5J, LRTM2, APBB2, PDZD7, MAPK12, UTY, MICALL1, FNTA, KRT222, JAM2, STMN3, ENAH, ATP1B2, ASTN2, MAP6D1, LHX6, CYC1, TOX, RHEBL1, TUBA1B, MAST4, SH2D3C, BHLHE40, LMBR1, YIF1A, ARHGAP12, ZFAND4, TNFRSF12A, SYTL2, ADPRH, STK32A, LYNX1, NPAS2, FNDC10, MYO6, LMO7, KCNK2, LINGO2, PRICKLE1, BLM, RAMP1, GFOD2, FAH, MT-ND1, SPTLC2, RHBDD1, TUBB4A, KCNA2, HSPA8, CLSTN2, GRIN2D, ADORA2A, ST8SIA6, RASD2, DRD2, LZTS2, ADAMTS16, PAQR7, ATP5MJ, SNPH, PPP1R1B, HJURP, CCDC85A, VIPR2, DAPK2, PAPPA, TCEA2, ADAMTS15, PRXL2A, PARVA, ARFGAP3, LRTM1, PLA2G3, EDARADD, TTC6, ARHGAP6, GNAS, BOLA3, PTTG1, MEDAG, ZFAND6, RAB3A, SLC29A4, CTHRC1, PRPS2, SGMS2, TM6SF1, IMMT, HERPUD1, SDK1, RIN1, KLHL14, STX8, COX6B1, LTBP1, HOMER2, PODXL2, MAL, GGT7, TOM1, MPC2, TTR, LDLR, SOX13, PPARGC1A, TMEM25, SCCPDH, P2RX4, DZIP1, IPCEF1, FIGN, ITPRID2, UBE2QL1, TMEM65, POU6F2, RNF6, TNFSF13B, ABCG4, GLP2R, ENTREP1, AKR1B10, KIF13A, GLB1, PDP1, VASH2, NALF1, ETFA, LGI2, GLIS1, COL16A1, WNT3, ISL1, ORC1, PTPRS, IDNK, STAT2, ARSJ, ACSL3, MROH1, SH3GL2, HEXB, CGNL1, PHACTR1, HABP4, GLRX5, GPR139, MTA3, DPYD, TMOD1, CORO2A, KCNS3, ADGRA1, RSAD1, TAF7, TM2D3, RORB, IRF7, POLN, TECR, SMAD1, MROH8, OTUD7B, LAMTOR2, RHOJ, HRH2, NT5E, PPFIBP1, TRIM3, ABI3BP, CPQ, ALDOC, PSME3, ATP13A2, EHD3, MREG, PLD1, SLC25A37, MRPL42, MID1IP1, CATSPERD, SYCP3, RARB, SLC25A4, RETREG1, TAC1, PTPN3, ABTB3, RIMS3, COMTD1, PLCXD2, MKX, BANF2, PRDX5, UBA52, IDI1, TRIOBP, PPCS, PDE8A, NEK10, ALMS1, HIBCH, YWHAH, HERC3, EVA1C, DLGAP2, UPP2, GSAP, SYNPO, TPM4, FLII, ELAVL4, TXNL4A, NTRK3, NSDHL, GRID2IP, HMCN1, PHLDB2, MLEC, CALU, RBBP8, CIB2, INSIG1, TSPAN4, GJC1, PLEKHH3, FADS6, GPR88, DCC, RTN4R, RYR1, FRMPD1, LIMK1, DAB2, NDUFA10, OPTN, LGR5, DCHS2, HACD1, PVALB, TAFA4, ITPR2, MINDY3, PLCD4, CAMK1G, LGALS3BP, CLMN, ADAMTS17, GLO1, ATP5MF, CDC37L1, KDELR2, WNT5B, PNPLA3, KCNH3, HSBP1L1, SV2A, RABAC1, LAPTM4A, CTNNBIP1, BCL11A, AGL, CRYBG1, FNDC4, PAX6, CYP51A1, ATP5PD, LIN52, ATP5MC1, CSDC2, NDUFB5, CABLES2, VEGFA, KCNF1, ECI1, ARHGAP29, KCNJ9, MOV10, FAAH, MIGA2, IFIH1, DOCK9, SMOX, AFF2, CNR1, RASSF5, CALN1, FZD6, RSKR, OMA1, STOML2, BAIAP2, LHFPL3, DACH1, OXSM, CREG1, ATP8A1, CACNA2D4, MAP1LC3A, MRPL34, GLUD1, ARHGAP24, IFI27, KCNC2, SAT2, TACC2, GPRC5B, RAB40B, NUDT4, DYNC1I1, ACOT7, ADCY7, MSI2, LPL, EPB41L4A, SEMA5A, HAP1, LRSAM1, BEAN1, GPR68, KCNJ12, KCNH1, DYNLRB1, OPN3, NDUFB7, SHOX2, VDAC2, BCLAF3, BIN1, DNAJC4, LZTS1, TSC22D3, SEPTIN10, GALE, SKIDA1, CELF2, GAS6, NEFL, INF2, CIT, RESP18, ROR1, SLC60A1, FABP3, TTC39A

Column: 41467_2021_26880_MOESM4_ESM.xlsx-Table_S5-Table_S5
Caption: top 50 PCs were used to build a k-nearest-neighbours cell–cell graph with k = **1**  Supplementary Data 1
Genes (179): DTNB, DTNA, JOSD2, DBI, MT-ND1, FNBP1, EFHD1, MEGF10, PEX5L, SYTL2, CTNNA2, HCN2, FKBP5, SYT11, APOE, OLIG1, MT-ATP6, QDPR, RPS6KA5, MT-CO1, ZDHHC14, B2M, MACF1, IFI27, GJC3, STMN1, PPP1R14A, HSP90AB1, ANO4, CCL5, DOCK9, SLC12A2, IGF1R, DIP2A, COX6C, PLEKHG1, PHLPP1, SLC48A1, TAC1, ATP2B1, PPFIBP2, CLASP2, TNS1, ERMN, RPSA, PTGDS, EML1, EFNB3, UBE2D1, OSBPL1A, KCNQ3, GSTM5, BST2, TRAF5, SAMD4A, RUFY4, ADK, PHGDH, DDR1, ROBO1, DPY19L1, RTP4, MT-CO3, POLR3E, SGK3, ERBB4, PLEKHH1, TKT, GNG11, CMTM5, GPR88, SPOCK3, SMAD7, CNP, YWHAQ, RNF213, NAALADL2, RNF220, DIS3L2, NPAS3, TMEM117, KCNJ10, MARCHF1, AIG1, MT-ND2, FRMD4B, DOCK10, BIN1, SEC11C, PDE8A, KIF1B, PMP22, RTN1, IFIT1, NDRG1, GPR37, ANK3, NPY, RNF13, CADM2, PIK3C2B, GRIA4, HERC6, ISG15, MT-ND4, PATL2, CRYAB, C4B, HSP90AA1, MT-CO2, TMEM158, DOCK1, NCAM2, GNAI1, WSCD1, GNA12, DPYD, IFIT3, NRGN, APLP1, EPHB1, RHOG, DUSP15, BCAS1, EEF1A1, NR1I4, CLMN, CACNA2D1, SNX29, SELENOK, HSPA8, PENK, UBE2E2, ZFAND4, TTLL5, PMCH, PHLDB1, GLUL, TASOR, CSRP1, PRR5L, DDX60, NLRC5, GRM3, TENM2, TRIM2, ARPP21, CLIC4, MPC1, NSMCE2, PSENEN, GRM7, BACH2, SPCS2, ST6GAL1, STAT1, GATM, TTLL7, IFITM3, STMN4, KCTD3, ARSG, PTPRA, XAF1, LRRC4C, SEPTIN4, SPRED1, STAT2, FEZ1, TALDO1, GJB1, PLLP, USP18, SHISA4, PRDX1, APOD, CDH10, TMEFF1, MYO1D

Column: 41467_2021_26880_MOESM4_ESM.xlsx-Table_S6-Table_S6
Caption: top 50 PCs were used to build a k-nearest-neighbours cell–cell graph with k = **1**  Supplementary Data 1
Genes (21): PLLP, SAMD9L, ITGA9, DDX60, USP18, KCNIP3, MT-CO3, MT-ATP6, IFITM3, KHDRBS2, RABGAP1L, ERBB4, ISG15, C4B, RTP4, PARP11, STAT1, GPM6B, IFIT1, HERC6, CSMD2

Column: 41467_2021_26880_MOESM4_ESM.xlsx-Table_S7-Table_S7
Caption: top 50 PCs were used to build a k-nearest-neighbours cell–cell graph with k = **1**  Supplementary Data 1
Genes (428): FGF9, PARP12, ASPNAT, ANK1, PMEPA1, TUBA1B, DDX3Y, TRPC4, IRF9, TTC39A, NEFH, PTGDS, RASAL1, GDA, AKAIN1, MOV10, LDHB, FBN1, ADCY8, TMCC3, MCF2, ICAM5, TRPM4, INA, L3MBTL4, NRG4, KCNH1, NEFM, SORCS1, PARD3B, LHX8, VDAC1, MTUS1, TESK2, B2M, CCDC124, LRMDA, ABHD3, SYT10, SCML4, COX6C, GLRA2, RNF6, ARHGEF28, NSG1, HAP1, CACNA1E, CCL5, NEGR1, ST6GAL1, KCNC3, GBP3, PAQR8, ANAPC11, MPP7, MT-ATP6, CNTN4, GPX4, CDH23, LGALS3BP, MSMO1, KCNMB4, MYO19, GAS6, CFAP44, CADPS2, GPC5, COL19A1, LGR5, PLEKHD1, SOCS2, UTY, PRLR, RPL38, HTR2C, NAMPT, MT-ND2, MAP3K1, MRPL12, IGSF3, GCK, ADCY1, BAIAP3, ISG15, CABP1, TUBA4A, FSTL4, GBP7, USP18, AAMDC, LHX6, SYT7, GPRC5B, FOXP2, COXFA4, ADARB2, LGI2, NRP2, NOX4, PELI2, NEFL, IFI27, MDH1, MTX2, SYNGR1, SHISA5, ADAMTS10, SGPP2, THEM6, SH3BGRL2, NDUFB8, CTHRC1, PENK, IRF7, TSHZ3, CACHD1, PVALB, ANTXR1, SEC11C, SULT4A1, FAM234A, ATP5MC3, ENDOD1, GRIK3, ADCY10, UNC13C, ISCU, ILDR2, UST, MT-ND4, RAB3B, RNF213, NWD2, RPRML, UQCR10, SEPTIN4, GLP2R, CLXN, WEE1, COX7B, ACSL3, ADAMTS16, CDH24, TTC6, ATP10A, NDUFB6, MT-CO2, NTNG1, IFITM10, EIF2AK2, AFAP1, AUTS2, LRRC3B, TMEM145, KIF26B, CDS1, CPNE2, SYTL2, KCTD9, PLP1, CPLX1, POLN, CUTA, DYNLRB1, CRYAB, SCN5A, SEPTIN6, PGP, BEND7, NRGN, MGST3, EFNB2, ASAP1, PPA2, PDE1C, GALNT9, GLRA1, RHOQ, MAF, MSRB3, ACSS2, ATP5F1B, NOX1, KANK4, CTNNA1, KDM5D, PLCXD2, NMNAT3, ARPP21, MCC, SLC32A1, ST3GAL6, SOX6, NACC2, CAPN2, PDE1A, CDK14, SNCB, MEST, DOK5, ST8SIA5, DBI, KRTCAP2, RTP4, TMEM44, RGS9, DEPTOR, RABAC1, SYT2, PPARGC1A, LHX1, MB21D2, MYL12B, SCN1B, NDUFB7, TRNP1, NXPH1, MPC2, GFRA2, KCNA1, PPIB, PSMB8, MRPL42, EPB41, PTPRE, TANC1, TMEM132D, KRT222, KCNMB2, RHBDL3, MITF, SLC24A2, FABP5, SNRPA1, LDLR, BCL11A, SLC43A2, ASAH2, GRSF1, TUBB4B, ATP5F1C, GABRA2, RAB37, THY1, ATP5PD, NR1I4, CACNG4, NDUFB5, IFIT3, ACSL6, VWA5B2, DDX60, BCL11B, DSCAML1, SIGMAR1, LGI3, TSPAN12, ENPP2, STARD5, COX6B1, BANF2, ARHGAP22, CAMK2N2, RSKR, GABRG1, ST8SIA1, EHD4, ZDHHC14, MRPL18, ALDOA, CNTN6, MRPS24, NRIP3, TRPC7, APOOL, NDUFC2, PRDX5, POU6F2, SLC16A10, PARD6A, ZFPM2, FNDC5, NDUFA11, ATP5MJ, MKX, CDK2AP1, HERC6, COL11A1, LY6E, DPYD, FLT3, NDUFA12, COPS9, SORCS2, NFIA, PLA2G3, KCNN2, TRMT2B, TENM2, CELF5, TUBB, UNC5D, PARP11, GULP1, MCTP2, B3GLCT, SAMD9L, PEDS1, NTNG2, STAT1, SEMA3A, BOLA3, ESRRG, GPR149, TAPBP, HABP4, CYP51A1, STMN2, ERAP1, BLM, COX6A1, ADRA1A, PTK2B, HAPLN4, COL26A1, CDH12, YPEL3, RIGI, PTCHD4, LMX1A, SYT5, PFDN4, CD274, EOGT, NTN4, CAMKV, MT-CO1, PLA2G7, TMEM147, CLGN, RORA, GABRA1, IFIT1, NDUFB11, PARP9, NKIRAS1, HDAC9, GOT1, PDCD7, GAS7, FRMPD1, CHRM2, PRKCG, SELENOK, KCNA2, ZFHX4, CGNL1, NPAS3, KCNS3, CPNE9, YIF1B, SLC4A8, GBE1, NTM, INSIG1, FBXL15, MT3, TRPM2, FGF1, RGS6, NNAT, HS3ST5, COX5B, STARD9, ALDOC, ROBO2, NDNF, CROT, KATNAL2, MT-CO3, KCNN3, NDUFB9, NLRC5, KCNAB3, CORO6, LAPTM4B, IFITM3, FRMD4B, MT-ND1, SEMA7A, KCNIP2, SV2A, CHCHD10, BCAN, NDUFAF2, GNB4, BST2, EPHA10, MARCHF1, ST8SIA6, KLHL29, STAT2, TAFA1, ZMAT4, IFI44, SPARCL1, MPPE1, TMTC3, SFI1, STEAP2, MYH14, KCNIP4, VAV3, CYCS, EFNB3, FNBP1L, PAX6, HTR1F, VAMP1, PPARD, HSPA12A, SIPA1L2, TSTD3P, CHGA, DIAPH3, TMEM158, ETFRF1, KIAA1217

Column: 41467_2021_26880_MOESM4_ESM.xlsx-Table_S8-Table_S8
Caption: top 50 PCs were used to build a k-nearest-neighbours cell–cell graph with k = **1**  Supplementary Data 1
Genes (34): USP18, ZC3HAV1, SP100, OAS2, IFIT1, IRGM, IFITM3, CCL5, ISG15, CD300LF, IRF7, NLRC5, DTX3L, GBP3, IFIH1, IFI27, B2M, SAMD9L, STAT1, IFIT3, BST2, C4B, EIF2AK2, CD52, LGALS3BP, CD86, PARP14, IFI35, TAP1, RNF213, DDX60, RSAD2, PLD4, IFI44

Column: 41467_2021_26880_MOESM4_ESM.xlsx-Table_S9-Table_S9
Caption: top 50 PCs were used to build a k-nearest-neighbours cell–cell graph with k = **1**  Supplementary Data 1
Genes (51): FYB1, B2M, PELI1, C1QA, PLD4, BBS9, STAT1, OAS2, TANC2, NAV2, PDE3B, NUMB, LRMDA, CD300LF, LY6E, DDX60, FMNL2, FCER1G, TRPS1, EPSTI1, MEF2C, LGALS3BP, SAT1, RNF213, CD84, GRN, APOE, FOXN3, PDE4D, FCHSD2, CTSS, ARHGAP15, BANK1, NAV3, SLC24A3, APOBEC1, PLXDC2, CST3, PNPLA7, GPR183, CD52, SPARC, CCL5, PRKCE, NEGR1, P2RY12, CSMD3, CD86, SP100, LRP1, GPR34

Column: 41467_2021_26880_MOESM4_ESM.xlsx-Table_S10-Table_S10
Caption: top 50 PCs were used to build a k-nearest-neighbours cell–cell graph with k = **1**  Supplementary Data 1
Genes (422): SV2C, RGS9, EFNA5, SLC35F1, SNX8, NEUROD6, PTPRT, TIAM1, PCDH11X, ALMS1, ISL1, ATP2B4, HAP1, PRKAR2B, PKP2, HCCS, RORB, DNAH1, MSRA, KAZN, USP29, IL13RA1, SDC2, CHN2, MTTP, PDCD7, FNDC3A, SNCAIP, WDR6, CTXN2, GAD1, NGB, GPC6, RFTN1, ITGB8, CLCN5, LIN7A, LZTS1, CUEDC1, FHOD3, ZIC4, PNCK, FNBP1L, SHISA6, GAP43, TCF4, ANO1, CACNA2D2, KIRREL3, DGKK, PCDH15, PZP, CDH18, ZNF483, PRR16, NTS, ADCYAP1R1, ETNK2, GSG1L, LRRTM4, ALDH1L2, PSD2, GTF2IRD1, APOOL, WHRN, ANKFN1, IPCEF1, ARHGEF40, SFMBT2, SLC16A11, UBAP1L, FAM124A, KCTD8, SEMA3E, CAMK2D, GRK5, PCED1B, GRID2, LRRC1, MBOAT7, TIMP2, PCDH17, BMPER, NHS, GRB10, ANO2, CUX2, CPNE5, CEP112, USP18, ISG15, DNM3, TCERG1L, RNF213, KCNIP1, KLHL32, EIF2AK2, SAMD4A, DCX, NRG1, GNG4, STAT5B, GRIK3, GRIN2A, KLHL13, GHR, PTPRZ1, SCG2, LTBP3, KCNN3, NCAM2, NAP1L5, IGSF3, TOX, SLIT3, UTRN, ZFHX4, ARHGEF15, NRG2, NRSN2, RESP18, MTSS1, BBS9, GABRA3, IQGAP2, SEMA6D, PCGF5, JPH1, TMEM255A, MSI2, SLC17A7, CSPG5, FRMD5, GRIA4, PBX4, ARHGAP18, MAML3, GAS2, CFAP46, CCDC82, HIVEP1, PRDX1, RIT2, ABTB3, HS6ST2, CACNG4, AKAP9, RPS6KA2, RIMS3, ACVR2B, ADGRG1, ECEL1, GRM8, MARCKS, CAMK2G, SLC35G2, SLC37A1, PTPRF, PTPRO, ABAT, PLEKHA7, NXPH1, PLCB4, ZCCHC12, DPP10, PDE1C, AMMECR1, SGCZ, PTCHD1, NPAS3, NFIB, GAA, PLD5, DOCK2, ARHGAP6, PLCL1, GALNT10, TRPC7, DOCK10, SHISA9, GPX3, PARD3, INSYN2B, SCN9A, SESN3, SPINT2, ANKRD55, SPOCK3, RASGEF1C, FCHSD2, COBL, RGS20, PTGS2, ESYT3, NIPAL2, GARNL3, PEG3, SYN3, CNTN6, DRC1, SIX3, ARHGAP24, RGS6, SLC17A6, PRDM16, TMEM164, ARID5B, HS3ST2, PKIA, SGSM1, ACHE, OTOF, NOTCH3, VWA5B1, XAF1, FXYD6, TMEM130, MYO10, OSBPL9, PLCXD3, DNER, CNTNAP4, CALD1, CCK, VWC2, NXN, OSBPL10, GLRA2, ADAMTS16, CLU, KLHL33, CHSY3, ZC3HAV1, SULF1, TAF7, UNC13C, CNTN5, RAB3B, SYT9, GLCE, ITGA8, TMEM91, UNC5D, LRRTM3, ARRB1, SLC25A13, TMEM163, BAIAP3, HTR2C, STXBP6, CDC42EP3, VAT1L, NEK10, GABRG3, RASGRF2, BEND7, CHRM2, CARMIL1, LRRC3B, RCAN3, ERBB4, BRINP3, ELMO1, VWC2L, HS3ST5, TMC4, GOLM1, GPC3, FOXP2, TRPM3, CLXN, MTUS1, CGREF1, TIMP3, RCAN2, PDZRN4, GDPD2, ZIC1, TMEM196, ASTN2, TMEM132D, ALK, GLRA3, CDH6, GCK, KCNT1, BST2, SEMA3A, AMPD3, MINAR2, SORCS1, ST8SIA4, HPCAL1, RADIL, TEX9, N4BP2, CASZ1, ZNF423, MAGEL2, AKAP7, PRKACB, DDX60, CIT, SLC27A2, GFRA1, EPHB1, ERBIN, ADRA1A, RIN2, RBMS3, AP1S2, ANKRD44, PBX3, TMEM47, OLFM3, DISP1, PNMA3, GRIP2, TAFA1, SPATA1, NNAT, SAMD9L, ZDBF2, TRPC3, HCRTR2, MRAP2, CPQ, IFIT1, ZBTB7C, KIF26B, FRMD3, MEST, IFI27, SCML4, TSHZ2, GRIN3A, CDH13, KCNH8, MPP7, COL16A1, SLC8A3, FGF1, NDN, LHFPL3, USP6NL, GABRG1, SV2B, CXXC4, GULP1, BEX1, CARTPT, DPYSL5, PRKD1, TES, PGRMC1, TTC28, PTCHD4, CDH22, PDE7B, LYPD6B, SYT10, NRIP2, PCSK1N, RAI2, DUSP15, OPRK1, CD200, NIPAL3, GPR63, SLC32A1, CDH7, XKR6, TANC1, GRIK1, RGS17, IDH2, PLPPR3, LINGO2, IFI35, SCN5A, STAT1, BEAN1, ABLIM3, HDAC7, GAD2, LIN28B, NOVA1, OPRM1, CGN, GFRA2, BTG1, ZEB2, CUX1, ANK1, OLFM2, PODXL2, XPR1, B2M, MAGI1, EPB41, CTNNA3, GNAL, KLHL1, PHKA1, PRLR, GPSM1, RTL5, SYS1, GALNT13, RGS10, CDH4, ZFHX3, ASIC1, TMSB10, ERICH3, PGAP1, DLK1, FARP1, TOX2, SLC6A1, NTN4, SH3KBP1
